Gene lists read by software from the paper's tables and supplementary files (Rummagene). Names were converted to human gene symbols, whatever the organism studied; row order is not kept.

Genes (5): TTLL1, TTLL11, TTLL4, TTLL5, TTLL7
Column: pgen.1010144.s001.docx-0-Strains; pgen.1010144.s002.docx-0-Gene
Caption: the wild-type and TtllKO alleles was performed by PCR using the primers listed in **S1 Table**  Primers used for genotyping the knock-out alleles of TTLL.(DOCX)  Click here for additional data file

Paper: PMC9022812
